Paper: PMC4815131
Source: Rummagene, which extracts columns of genes from supplementary tables. Genes are given as human symbols even where the study used another organism, and not in the table's order.

Column: 13048_2016_Article_228.nxml--Gene_list
Caption: identified biomarkers with high sensitivity and specificity for early detection of the disease (Table **1**)  Biomarkers with high potential for early screening and diagnosis of OVCINHACDC25CNME1AKT2ANGPT2XISTKLK10KLK15KLK5KLK7SOD2
Genes (11): ATP7B, SKP2, PDGFA, DNAJC15, KLK14, BRCA2, KLK9, KLK8, WFDC2, RBL2, ERCC1

Column: 13048_2016_Article_228.nxml--Unnamed_2
Genes (8): CDC25B, EZR, HMGA1, HOXB7, PLK1, BCHE, CLEC3B, CD247

Column: 13048_2016_Article_228.nxml--Unnamed_3
Genes (10): ETS1, STAT3, BSG, CEACAM6, TFF1, RAET1E, SPINK1, NKX2-1, CCNE1, EPHA2

Column: 13048_2016_Article_228.nxml--Unnamed_4
Genes (11): CLDN4, PARP1, KLK11, KLK13, CSF1, CLDN3, ASNS, COPS5, EFNB1, TOP2A, MVP

Column: 13048_2016_Article_228.nxml--Unnamed_5
Genes (12): ETV4, ARID4B, MUC5AC, MAGEA4, ELF1, REEP5, ZNF217, EYA2, SIX5, CCT3, SCGB2A1, CD47

Column: 13048_2016_Article_228.nxml--Unnamed_6
Genes (6): AFP, PRL, OVGP1, MIF, TNFRSF1B, AMH

Column: 13048_2016_Article_228.nxml--Unnamed_7
Genes (9): IGF2BP1, RHOC, TRIM25, TACC3, SYCP1, PTK2, RNASE2, IQGAP1, ID2

Column: 13048_2016_Article_228.nxml--Unnamed_8
Genes (11): AMH, MSLN, IGFBP2, GADD45A, CDC25A, ST14, MLANA, HLA-G, LGALS3BP, CSF1R, JUP

Column: 13048_2016_Article_228.nxml--Unnamed_9
Genes (9): KLK5, CDC25C, ANGPT2, AKT2, NME1, INHA, KLK15, KLK10, SOD2
